Paper: PMC9237413
Source: Rummagene, which extracts columns of genes from supplementary tables. Genes are given as human symbols even where the study used another organism, and not in the table's order.

Column: Table1.XLSX-Table_S1-Unnamed_4
Caption: Click here for additional data file
Genes (1021): RPS6 AK1 CRMP1 CAP1 FUS AQP4 PDCD5 REXO2 PTMS KPNB1 NQO1 H2AC20 AVP DHX9 SYP BKGD ARHGDIA ADD1 FABP5 P4HB GNB2 DYNC1I1 GSTM1 ADD3 PFDN5 ARSA SDSL VAT1 GOT1 SLC6A11 NDRG2 PSMD12 ATP1A3 NDUFA10 CANX ARL3 SDHB MYH9 PBXIP1 CMPK1 ACAA1 ATP2B3 IMMT ADIRF CRIP2 SRP14 VGF ETFA USP14 QDPR LMNB1 ITIH2 FUBP1 COPS4 MYL9 LDHB HIBADH CTNNA1 SET ERP29 SRSF8 RPS2 PRDX5 VPS35 SOD2 PTPRZ1 PRKAR2A SYN1 UBA1 FMNL1 GSTM3 CTNND1 PFKP CS RPS4Y1 AHCYL2 STOML2 CYB5R3 TMPO TUFM NEFH PPP1R12A NFASC PSMD14 IQSEC1 TUBA1B H2AZ1 AP2S1 FABP3 LANCL2 RAB7A NDUFA11 DNPEP PACSIN1 PEF1 VAMP2 EIF2A PGRMC2 MTFR1L ALAD PGM2 BAIAP2 CCT5 CARHSP1 AP2A1 RAB5A LAMA4 BANF1 EHD2 DDB1 AMPH TKT SUB1 CORO1C SEPTIN4 C3 FECH RPL8 RPL23 GAD2 DLD ATIC BIN1 KRT8 HSD17B12 POSTN SELENBP1 NUCB2 INA CDC37 GLO1 NAPA RPLP2 CPPED1 SYN2 MAG ALDH2 RPL7A PRDX2 SLC3A2 TRIM2 LYPLA2 CDK5 PGRMC1 DKKL1 ATXN10 HINT2 CPSF7 C9 DCTN1 RPL4 DYNC1I2 DLST ENPP6 IGL MYL12A PDXK LUM H2BC15 SFPQ GNAO1 MYEF2 CBX1 TPD52 RARRES1 SIK3 VDAC3 ATG3 TUBB2B CCT7 HSPG2 ADH5 AMBP NDRG1 PRKAR1A ARRB1 ABHD14B APOD EIF4B RAB11A HSPA4 CADM4 SV2A CAP2 RPL21 SLC2A3 DBT AKR1A1 CCT3 CFLAR NUCLEOLIN PCBP1 AHCY FAM114A1 SLC1A3 CSRP1 CA3 FKBP8 HSPH1 FMNL2 FTL TUBB2A NANS ATP6V0D1 USP5 GLS RPS15 MYH10 ALDH5A1 TAGLN2 PCMT1 HNRNPD ALB HSPA13 RABL6 NUCB1 COX7A2L GLUL UBQLN1 ECHS1 ARMC1 MDH1 ATP1B1 ACTR1B NONO FGA HADH SPTBN1 AP2B1 LMAN1 FLNB TIPRL CLU SLC25A3 LZTFL1 HPRT1 ATOX1 TUBB4A YWHAH CPE NID2 OGA PTBP1 MOG NAP1L1 GPX3 UBQLN2 DPYSL3 HDLBP PAK1 THBS1 GLOD4 ME3 ALDH1L1 MAOA PADI2 RPL7 RAD23A STOM A1BG FKBP2 PIP4K2A CAPNS1 PCCA VCP CTNNB1 OLA1 CCT2 LAMB1 IGFBP2 ALDOC ACAT2 RAB3A FOLH1 CA2 RPL5 RPL18 SCG5 LHPP PC HK1 PURA VAMP3 TOM1 LMNA TKFC SEPTIN5 EEF1B2 MAPRE2 H1-10 POMC SOD1 TUBA4A PSMD2 ANXA6 ESYT1 RPL27 LONP1 RPL36 ATP1A1 PPA1 IDH3B FGB CTNNA2 CASKIN1 HNRNPH2 SERPINB1 NPEPPS MAPT SLC25A11 RPS4X AAK1 CYC1 NPTN NDUFV1 HMGCL GNAI2 RTN1 CHGB CALB2 LGALS1 WASL MAP7D1 PDLIM7 UFM1 UTRN PSMC2 ATP5MF UXS1 NENF MPI FSCN1 ACTR3B SDHA CHGA PLP1 EPDR1 DCLK1 PRXL2B PCOLCE2 RPN1 EIF3A BLVRB EPB41L2 UQCRC1 SRCIN1 RPS26 AIFM1 SERPINF1 SUCLG2 COL18A1 SSBP1 PVALB SCG2 PLPBP DDX31 HNRNPC ARSB RPS3A HEPACAM LAMA2 TXNL1 MBP DNM1L ILF3 FARSA RPL12 RPL13 GSTZ1 ATP2B2 GAP43 UBE2O VWA2 FGG ANXA2 NDUFB10 EIF4H FCHSD1 PRDX6 YWHAG CEND1 TOLLIP PRDX1 SNCB ATP6V1A QKI VDAC2 RBM3 ACTR2 MDH2 SYNGR3 HTATIP2 ATP5PD CLTC EPHX1 GATD3 IRGQ OPALIN DDT ANK2 SNCA HNRNPR PPP3CA SH3GLB2 HP1BP3 RARRES2 AP2M1 SLC25A4 CFL2 HSBP1 PPP3CB SNAP25 GOT2 UBC PKM YWHAZ ACAA2 TNR LETM1 LRRC59 CADM3 TAGLN KRT19 PHGDH GSN HSPA1B RHOA ALDH7A1 CDC42 RPLP1 DCTN2 DCN HDHD2 KHSRP ACOT13 HNRNPU EEF2 RSU1 CCT6A COX5B GALE PGLS SERPINC1 FLNA IDH3A SERPING1 NAPB MT-ATP8 NDUFA9 SERPINA1 KIF5C MARCKS HNRNPAB OGDH ACADS KHDRBS1 STXBP1 CAMK2G MAOB RAB8B NEFL ATP5PF OGN EPB41L3 UQCRC2 EIF3J AGRN ACAT1 APOA1 CCDC6 GBA1 PTGDS NACA ANXA5 MAP6 HSPD1 TTR PFKM SPR FKBP11 EIF5 KTN1 ACTR3C ATP5F1B PHB2 DYNC1H1 NIPSNAP1 PDHB PAFAH1B2 NDUFA5 CAMK2B COL6A3 RAB5B TINAGL1 ALDH9A1 MAP4 VPS52 SLC25A22 UBB STMN1 DNM1 HADHA MYH14 FKBP3 NEBL CETN2 EPN1 SPCS2 RTN4 GORASP2 AKAP12 CPLX1 LASP1 PSMA8 ATP1B2 AGA GSTP1 PDIA4 RPL10A MYO1C HNRNPL GPI TPM2 PSMC1 VDAC1 ATP5F1D NEFM NDUFS8 RPS25 SERPINH1 ILK RALA UGP2 HSP90AB1 NIPSNAP3A FAM114A2 PSMA2 SERBP1 HSD17B10 ACBD7 HNRNPA1 RPS27L GAR1 ALDH1A2 EFHD2 SIRT2 SELENOO PSIP1 RPL11 DBNL PSMA6 BGN LAMA5 RBMX RAB10 RPS13 ATP1A2 NDUFA7 SLC1A4 RIDA OLFML1 RPS5 CYRIB SDR39U1 PCSK1N EEF1A1 ERLIN1 PSMC5 EPB41L1 RTCB MACROH2A1 NCAM1 IGFBP5 HNRNPA2B1 TNC GBE1 L1CAM S100A1 ACTG1 TMSB4X GLUD1 PGAM4 HNRNPA3 NDUFS5 ECI1 TPPP DLAT NPM1 TMOD2 GNAZ GDI2 TCN2 NDUFA2 PTPRN CPNE1 LDHA PPID HSP90AA1 TUBA1A ATP6V1B2 HNRNPA0 SH3GL2 CNTN1 NID1 RAN RPH3A CFL1 GDI1 MTAP LCP1 CAT HNRNPM EZR SEC22B NCAN SNCG WASF2 KCTD12 LRG1 APRT CAMK2D WARS1 UQCRH COX4I1 ARF3 GAPDH HSPA9 ATP6V1D COX5A NDUFA8 RPL14 GRPEL1 CNDP2 VAT1L NCEH1 CRYZ TGFBI TPI1 PRELP RPL19 MYBBP1A ST13 APMAP PRKCSH PRKCG RUFY3 PRKAR2B COXFA4 LHB VIM SLC12A5 SEPTIN8 CRKL PGM1 DYNC1LI1 PLCB1 CRYAB PSMC6 YWHAE CNTNAP1 CFB ACTA2 CIRBP HINT1 PEBP1 PSME1 NDUFS1 SYNGR1 CNN1 HPCAL1 PPIB APOA2 PGD RPL6 ITIH1 PPIA TUBB4B PGAM1 VAPB AARS1 OMG NRCAM KRT18 ACTR1A TMEM263 CCDC47 PDCD6 NME1 PDIA6 SLC1A2 ASRGL1 CCAR2 RPS16 HSPA5 TXNRD1 CAND1 SYNJ1 NDUFA1 ARPC4 PTGR2 SCG3 TOM1L2 BASP1 ENO1 SYT1 MT-CO2 RAB6B GPX1 ETFB STX1B DYNC1LI2 HSPE1 RPS7 SCGN SUCLG1 PLD3 SPTB RPS3 APOA4 NAP1L4 COPA RPRD1B GRHPR GNAQ ARPC3 CRYM RAP1A RAB5C SNRPD3 NDUFB6 SRSF10 MIF ATP5PO MATR3 SLC4A4 SKP1 H1-4 MAPRE1 IGSF8 GPD1 PARP1 DLG2 SLC9A6 AHCYL1 ATP5PB GPD2 ERMN FH PIN1 GANAB SHPK SCN2A RAB2A NDUFB9 CST3 TLN1 PLEC TXNDC12 MAP2K1 DPYSL5 PARK7 TUBB3 COL1A1 CAPZA2 ACADVL PDCD6IP RCN3 NDUFV2 HADHB UQCRFS1 SF1 DES AP2A2 COL6A1 AP3D1 MAPK3 PYGB ABHD11 RPL22 ACLY RBM39 NCAM2 RAB1A STIP1 RAB1B UQCR11 PSPC1 NAPG MYH11 GUK1 ACO1 DYNLRB1 RPS24 HSP90B1 HSPA4L ATP6V0A1 PRAF2 PITPNA RPL27A ALDH1A1 ARPC5L SEPTIN7 DPY30 TPP1 RPS8 RAB14 ASPN ATP2B4 PFN2 PGK1 SND1 CTSD NUDT16 CADM2 NSF ATP6V1E1 AKR1B1 TUBB SLC25A6 EIF5A EFL1 HAGH ATP6V1H ACOT7 NCALD TSTD1 MAP1A ACO2 HBB MAP1B PCP4 COL12A1 TAGLN3 KRAS PMP2 ERLIN2 SEPTIN3 ATP5F1C PSMB6 SH3GLB1 H3-5 GDAP1 AHNAK H2BC21 YWHAQ HSPA12A TCP1 SPTAN1 PFN1 PSAT1 NUMA1 PSAP RTRAF TGFBR3 UBE2V2 RAB8A RANBP1 ADSL TOMM70 HSPA2 SNRPD1 TPR ENDOD1 PSMD11 PTGES3 H1-0 PDIA3 COX6B1 HUWE1 PPP2R1A VCL PSME2 ENAH MACF1 NCDN GPM6B UAP1L1 CACNA2D1 NOP58 UBE2N PEA15 EEF1A2 PHB1 ITGB1 DKC1 RPS17 VSNL1 MCAM CDH13 A2M PTGR1 IGSF1 LAMC1 CALR NMRAL1 ATP5ME RPL38 PSMC3 ADD2 DMTN WDR1 HYOU1 PPP1R1B GNG10 PDHA1 LAMB2 PCBD1 NNT DPYSL2 FMOD CCT4 ATP5MG OPA1 TPPP3 AHSG ATP5F1A PCBP2 FABP7 LAP3 LMNB2 CD47 DUSP3 SLC25A12 SH3BGRL3 HPX CPNE2 CAST HSPB1 CISD1 SCRN1 CNPY2 SUCLA2 RDX ABAT GJA1 CNP SNAP91 EIF4A2 TIMM13 MYL6 UCHL1 ALDOA CAVIN1 TF ACTN4 DHDH TRIM28 LZIC TMED10 RPS19 ENO2 COL1A2 HSPA1A RPS10 AK2 PSMD5 CNRIP1 EEF1G MECP2 TPM1 CCT8 VCAN NDUFA13 AOX1 CUTA CPLX2 THY1 NDUFS7 SSR1 DSTN DDAH1 GFAP HAPLN4 MTHFD1 CYFIP2 RAC1 ZC3H4 ALDH3A2 BCAN SFXN1 PABPC1 FREM2 PRL PRDX3 HDGF NASP CAVIN2 S100A10 FMR1 NME2 TST HNRNPK SEPTIN10 COL4A1 CAMK2A COL14A1 ARL6IP5 CTNND2 ME1 DDX3X DBI SAE1 CKB SSB MYO5A H2AX IDH2 S100B HSPA8 COL6A2 PLG ARMC10 GNB1 DDX1 NPNT DDX6 FGF1 OXCT1 NAPRT GOSR1 IDH1

Column: Table1.XLSX-Table_S2-Unnamed_2
Caption: Click here for additional data file
Genes (942): ATP5PF AKR1B1 RBM3 HSPA13 HSPD1 EIF5A ACTR2 CAVIN1 FLNB RPS6 TUBB2B VWA2 EIF3A NDUFA8 CPSF7 CASKIN1 ADD1 LHPP H2AX RARRES1 DKC1 COPA PIN1 SERPINA1 ACLY MBP AHSG KTN1 COL1A2 CIRBP GSTZ1 HSPB1 FKBP8 SAE1 HPX ME1 DPY30 FGF1 CCT6A ALDH1L1 DDX1 HIBADH RAP1A RAB3A KRT19 ACTR1B DPYSL3 EIF4H SYP POMC VIM PHB1 RDX LHB LAMB1 TPI1 MARCKS AP3D1 CNTN1 GDI1 DLD GLOD4 FH BIN1 CCDC47 TOLLIP MYBBP1A ETFB GNAZ SERPINF1 ACTG1 SLC9A6 GANAB RPL8 SET SDHA YWHAH DHDH CKB HNRNPC SEPTIN3 ENAH ACTR3C SSR1 ASRGL1 EIF4B TMOD2 KIF5C HBB NPNT ATP6V1H ATP1B2 RAB1A NMRAL1 GLUD1 ATG3 HSPA9 SH3BGRL3 FUS NSF TPP1 ENO2 SFXN1 PRELP GBA1 ANXA5 ATP5MF TUBB4B NDUFA11 LMNB1 H2AZ1 IRGQ HEPACAM NID1 H1-0 NIPSNAP1 BGN A2M VAT1 HNRNPK ATP5F1D ANXA6 APOA2 PSME2 TUBA1B FABP3 DPYSL2 NPEPPS NQO1 CPE PLD3 PRKCG MYH14 LAMA2 ERP29 HAPLN4 RPL7A PITPNA PPIA TRIM28 A1BG HP1BP3 EIF3J PRDX5 MACF1 ALDH9A1 DSTN CAMK2B SPCS2 ACOT13 RPS24 SEPTIN7 ADD3 FMNL1 SELENBP1 VCL PC RPH3A GSTM1 NID2 TOM1 EEF2 UBA1 CNPY2 OGDH TMED10 AOX1 BCAN TINAGL1 HDGF FGA CA2 PTGR1 NDUFA10 NANS ATP6V1D ALDH2 QDPR GNAO1 FKBP2 AP2M1 RAB1B PAK1 TNC HSPA8 IQSEC1 RTN4 COXFA4 MYO1C HNRNPA1 ARMC1 PIP4K2A GORASP2 VPS35 ALDOC PSMA6 YWHAE UBB GOT1 STOML2 CNRIP1 HSD17B12 UBC CPLX2 GPD1 ATOX1 KHSRP DYNC1LI1 ATP5PD YWHAZ STIP1 RPS10 CLTC ACO2 MTHFD1 OPA1 RAB7A TAGLN2 SLC12A5 PLPBP KRAS YWHAQ ALDH5A1 PARK7 AAK1 HNRNPL GAP43 PDIA3 TAGLN3 RPLP2 RPL38 ARPC5L PSAP SNCG PTMS NDUFA2 MAP4 IDH3A ATP5MK ALB ATP5F1B S100B SLC6A11 PGD PSMA2 CDH13 AKR1A1 NME1 ALDH1A2 SNRPD1 FUBP1 MAPT CCT4 ATP1A2 DYNC1LI2 LAP3 UBE2N ACTN4 RTN1 RPS15 FLNA PVALB PGM1 C3 ATP1B1 PSMD11 RPL12 NDRG1 RPS5 PGAM1 SUCLG2 HSBP1 PHB2 QKI NUDT16 PEBP1 PCCA EPB41L1 SPTBN1 LDHB TPR RPS16 CCDC6 NDUFB9 GSN PSIP1 ABHD11 GRPEL1 CPNE1 DLG2 AHCYL2 ATP5PB MAP1B CAMK2D PSMB6 KCTD12 PGM2 SH3GLB2 PGRMC2 FTL ALDH1A1 RSU1 AIFM1 ENDOD1 NCAM2 SLC1A3 SEPTIN5 PPP2R1A AKAP12 MAPRE2 RAN CCT2 PEA15 PCMT1 MAP2K1 SERPINB1 ETFA ARRB1 CFL1 COX5A AARS1 NEFL TCN2 ACAA2 CTNNA1 RAC1 GPX3 MYH11 DES PLCB1 GNAQ HNRNPAB PEF1 PTPRZ1 PDCD6IP TUBA4A APOA4 LMNA PFDN5 VAPB ACADVL ATP2B2 SUB1 RPLP1 H2AC20 SV2A PAFAH1B2 CADM2 MDH2 RPL14 RPS3 FOLH1 LYPLA2 HAGH COL14A1 PRKAR2B DPYSL5 MAPRE1 MAP7D1 GUK1 RUFY3 SERPINC1 SYT1 HPCAL1 ATP1A3 CORO1C SLC4A4 SNAP25 RIDA MYL9 DNM1L ACADS MYL6 DBI EEF1A2 TUBB3 GFAP TRIM2 ATP6V1A FARSA GPD2 PFKP CAP2 CPNE2 RAB2A TUBA1A WDR1 AMPH RPS17 HNRNPU SLC1A4 RPL10A PTBP1 GNB2 ABHD14B COL18A1 HADHA PSMC5 SERPINH1 STMN1 COX7A2L MECP2 ACTA2 RAB14 KRT8 ILF3 ST13 TIMM13 NDUFB6 AK2 PCSK1N HNRNPD UBQLN2 PRKCSH PFN2 VAMP2 COL4A1 ARPC4 NUCLEOLIN CFL2 EFHD2 SDHB ACBD7 GBE1 PGK1 HNRNPA2B1 IGSF1 NDUFV1 CEND1 IMMT SEPTIN10 CALR AHCYL1 TPPP ATP5PO STXBP1 ANK2 PPP1R12A UAP1L1 USP5 EEF1A1 PSMC2 SSB DUSP3 ILK AHNAK PGRMC1 VCAN AGA PSMD5 SEPTIN8 GJA1 HSPE1 HSPG2 UQCR11 AMBP EZR PPP3CA SCG5 DKKL1 UBE2V2 SYNGR1 LMNB2 TTR RAB10 CNN1 GLO1 SPTB FABP7 TF SOD1 LZTFL1 NDUFS5 CLU PRL PDLIM7 SLC25A12 HYOU1 TMEM263 PDXK CTNND2 FMOD THY1 KHDRBS1 CTNNA2 RAB8A MPI CAND1 AVP APOA1 OLA1 MTFR1L HMGCL NFASC RAB6B UBE2O PRDX3 LCP1 RPL27 NDUFA1 CCT5 HSPH1 PLP1 MYEF2 POSTN MYH9 RPS19 SEPTIN6 VGF SLC2A3 DYNC1H1 NENF RPS7 SERBP1 UQCRC1 PLG H1-4 EPB41L3 HUWE1 ALDH3A2 UBQLN1 TGFBI MAOB CANX TMPO NIPSNAP3A BLVRB OLFML1 CAPZA2 ALAD INA NAP1L1 UTRN TXNRD1 PPP1R1B NAPRT MIF NDUFS7 CRKL RPL5 CRYM SUCLA2 PHGDH CARHSP1 PMP2 NRCAM APOD KPNB1 PDHA1 RPL13 UQCRC2 FGB CDK5 UQCRH PCBP1 EEF1G GAD2 H1-10 DDAH1 RPL7 CMPK1 ITIH1 NCEH1 CRMP1 LGALS1 LRRC59 PCBD1 HSPA12A DDX31 DNM1 LAMA4 DCTN1 MAPK3 WASF2 COL6A3 COL12A1 ATP6V1B2 RPN1 NASP GPM6B CACNA2D1 NAPB CSRP1 BKGD TMSB4X MAG FSCN1 LRG1 PRKAR2A SFPQ NCAM1 LUM ZC3H4 TXNL1 PTPRN SCGN MYH10 CHGB PRDX2 EPHX1 CTNNB1 DNPEP ADH5 PSMC3 GPI CS MCAM IDH3B CDC42 PSMC1 NUCB1 COPS4 GSTP1 ERLIN1 FECH OMG ENPP6 CAPNS1 RPS3A CFB RPL11 DCTN2 PPID HNRNPR RAB11A RPL4 VCP GDI2 CRYZ RPL23 NONO UCHL1 EHD2 SSBP1 HTATIP2 NDUFS8 APMAP ESYT1 SYNJ1 TXNDC12 MX1 DMTN THBS1 TLN1 AP2A1 EIF2A LDHA OXCT1 DDX6 HSP90B1 SLC1A2 CRYAB ATP6V1E1 FMNL2 PSMD14 RPS25 LANCL2 MDH1 PSMD12 DDB1 KRT18 DHX9 PSMD2 SRCIN1 RBM39 WARS1 GNAI2 COX4I1 PCBP2 RTCB NACA YWHAG CYC1 ITGB1 OPALIN PRAF2 RCN3 NDUFA13 TSTD1 USP14 ADSL MAP1A SNCA NAPG CCT8 ALDOA ARSB APRT EEF1D SH3GLB1 HADH STX1B NDUFA7 CNTNAP1 CISD1 SIRT2 STOM OGN SCG3 TUFM CD47 PURA RPL18 RPL6 NAP1L4 SKP1 BANF1 CADM3 CADM4 ITIH2 CST3 NME2 MAP6 UXS1 GAPDH MT-ATP8 RPS26 VPS52 FREM2 HADHB ATP5F1A AHCY DBNL TOM1L2 GDAP1 PFN1 HSP90AB1 HINT1 PTGES3 AQP4 ECHS1 H3-5 CBX1 RPL27A PDCD6 ATIC P4HB CYFIP2 ATXN10 IGFBP5 HSD17B10 FAM114A2 SYN2 ATP5F1C ACAT1 SF1 COL1A1 HDLBP PBXIP1 HSP90AA1 CTNND1 CCAR2 NPM1 LAMC1 PPIB FMR1 SDSL RBMX SNRPD3 HK1 COL6A1 PRDX6 LETM1 VDAC2 ADD2 OGA ATP5ME RAB5C NAPA ARHGDIA SNAP91 AGRN CETN2 CUTA SND1 SLC25A4 RPS4Y1 RPS2 TPD52 CAP1 TAGLN PPA1 RAD23A EIF5 CAT EEF1B2 RAB8B TGFBR3 NCALD NCDN GNB1 TCP1 PDHB LASP1 CAMK2A HNRNPA3 DCN TPM2 CYB5R3 PDCD5 PFKM HSPA4 SLC25A22 GATD3 S100A10 PACSIN1 NOP58 TST SDR39U1 TPPP3 CDC37 FKBP11 SCRN1 SPTAN1 RPL3 HINT2 PARP1 NNT DYNC1I1 AP2S1 VSNL1 SEC22B REXO2 GRHPR RPRD1B ALDH7A1 PLEC RPL36 PRKAR1A HPRT1 FKBP3 VDAC1 PABPC1 NEFH RPL19 VAT1L NUCB2 DBT RPL21 ATP2B4 FGG IGSF8 EPDR1 ABAT GOSR1 RAB5B TNR TUBB CAST SUCLG1 TOMM70 HSPA4L TKT NDUFS1 GOT2 ERLIN2 CHGA SERPING1 NDUFA5 CNDP2 LAMA5 ERMN DYNC1I2 PSME1 ATP1A1 DYNLRB1 HDHD2 RARRES2 SHPK EIF4A2 CA3 MACROH2A1 ANXA2 GNG10 CCT3 NDUFV2 ACAA1 UGP2 ATP2B3 NEFM VAMP3 COL6A2 HSPA1A RABL6 RPS8 SLC25A3 DDX3X RPS27L SYNGR3 RALA CALB2 FAM114A1 ARSA PRDX1 PCOLCE2 CYRIB PSMC6 DCLK1 SLC25A11 PTGR2 SRP14 PSAT1 DDT ATP6V0D1 PADI2 RHOA IGFBP2 NCAN SH3GL2 CNP SCG2 AK1 ARMC10 COX5B PSPC1 LMAN1 MYO5A PDIA6 ACO1 GLS NUMA1 RPS13 ARL3 S100A1 ATP6V0A1 PGLS TPM1 NEBL SCN2A ARL6IP5 IDH2 TIPRL GALE ARPC3 ASPN L1CAM C9 VDAC3 ACTR1A RPS4X GLUL TUBB4A
